Paper: PMC3997736
Gene lists read by software from the paper's tables and supplementary files (Rummagene). Names were converted to human gene symbols, whatever the organism studied; row order is not kept.

Column: ol-07-05-1519.pdf-0-Antibody
Genes (6): BCL2, MME, CD5, CD38, SPN, DNTT
